Paper: PMC11786729
Source: Rummagene, which extracts columns of genes from supplementary tables. Genes are given as human symbols even where the study used another organism, and not in the table's order.

Column: mmc1.docx-1-Gene_name
Genes (6): SOD1, SOD2, CAT, GPX1, NQO1, HMOX1
